Paper: PMC6054308
Gene lists read by software from the paper's tables and supplementary files (Rummagene). Names were converted to human gene symbols, whatever the organism studied; row order is not kept.

Column: v1.xml-Table_2-Candidate_genes
Genes (8): BABAM1 BRCA2 DPF1 HDAC9 L3MBTL3 MORF4L1 RUVBL1 TET2
